Paper: PMC11208438
Source: Rummagene, which extracts columns of genes from supplementary tables. Genes are given as human symbols even where the study used another organism, and not in the table's order.

Column: 41467_2024_49739_MOESM5_ESM.txt--Gene; 41467_2024_49739_MOESM6_ESM.xlsx-CRISPR_counts-Gene; 41467_2024_49739_MOESM6_ESM.xlsx-CRISPR_MAGeCK_statistics-Gene
Genes (1293): ZBTB4, PJA1, MARCHF6, UBAP2L, TINCR, CBLB, RPH3AL, GABARAPL2, TRIM7, RNF115, TLE3, MARCHF7, ANAPC2, LRSAM1, SENP2, RNF182, FBXO43, UHRF2, MEX3D, BTBD6, BECN1, TRIM56, USP48, PSMG3, SNRNP40, FANCL, HERC5, HERC4, KCNRG, LONRF1, TRAF2, RNF10, ATG4C, ZRANB1, KBTBD11, FBXO45, UBE2O, KLHL15, FGD3, RNF8, OPTN, KBTBD4, RNF183, RNF24, UBE2G1, ASB12, MDM4, CUL1, CBX4, TNIP1, DCAF7, ASB6, HGS, FBXO22, TRIM33, UBA52, POM121, PHF7, KCTD4, UBE2T, NLE1, UFSP1, ASB11, DCAF15, CCIN, KLHL41, ZBTB47, OR2F2, SQSTM1, LRRC28, FZR1, KLHL38, BTBD7, FBXO38, USP17L8, ZNRF2, UBC, USP24, RAD23A, ANAPC1, BFAR, NUP85, ZBED1, FBXW12, TRIM50, PSMB6, TRIM39, KCNS1, UBE3D, RFPL4AL1, RNF113B, TRIM4, CUL4A, SHPRH, URM1, RNF126, UBXN7, GLMN, BTRC, RNF208, TRIM61, FBXL15, BAP1, RANGAP1, RCBTB1, TBC1D25, TATDN1, CNOT4, RBBP7, RBBP6, KLHL24, USP25, USP47, DCAF11, NUB1, UBR4, TNIP3, SMURF1, PML, RFPL3, UBA2, OTUD6A, TRIM23, DCAF8L2, ZMIZ2, SENP3, HK1, TRAF7, PRMT9, GZF1, ANAPC5, MARCHF5, MARCHF1, CIAO1, RNF19A, UBE2L3, MAFK, MTOR, PRPF8, GGA1, FBXO2, NEURL4, STBD1, ZBTB8A, PSMD10, ELOB, ATG4A, ANKFY1, PSMD3, MAGEA4, PSMC5, SENP5, RANBP2, DCAF5, HECW2, MDM2, OTUD3, PSMD4, USP19, NSFL1C, MAGED1, WDR82, OR2D3, KLHL9, FBXL20, PSMD11, FAF1, VHL, NDN, TRAIP, KCTD2, ERCC8, TRIM69, PSMG2, KCNB2, CGRRF1, PRPF19, USP8, ELOA2, HECTD4, SOCS1, FBXO36, PLK1, USP10, RUFY1, IVNS1ABP, OR2D2, USP40, FBXL6, KLHL3, TP53INP2, MAP1LC3B, DCAF1, ATG3, OR2AK2, PSMC6, UNKL, ATG9B, ANKIB1, RBBP4, COMMD3-BMI1, MAGEB4, KLHL6, BTBD17, BTBD9, DCAF17, RNF224, TRIM22, USP17L10, PSMB2, UCHL5, GSK3A, TRIM8, SYTL4, KCTD16, BTBD2, BCL11A, DTL, ZBTB6, RIMS1, LZTR1, NEDD8, UBE2D2, SLX4, KCTD8, RWDD3, RNF128, ZBTB48, RNF180, FBXW2, CUL5, UBE2I, TRIM31, PIAS2, UBXN4, ZC3HC1, USP16, UBE2D1, KCNF1, STUB1, RNF138, TTC3, PIAS3, AFP, PSME2, KLHL13, LNX2, DTX3L, FBXW4, MAGEB2, COP1, ANKUB1, USP15, BABAM2, RNF152, ZBTB1, RNF112, FBXO25, TRIM9, UBE2Q1, PAFAH1B1, FBXO42, SMURF2, EIF3F, DVL2, SIAH3, UBLCP1, ZFAND3, NARF, RBCK1, UBE2K, LGALS3BP, DTX1, BTBD8, NEURL2, TOR1AIP2, DCUN1D4, KCND3, OR2H1, SUGT1, FBXO39, KCNS2, ZBTB34, MAGEL2, RAB40B, PARK7, UAP1L1, NUP107, ZSWIM8, KCTD21, NHLRC1, RAE1, NUP88, ZBTB49, RIMS2, TRIM17, LNX1, ZBTB25, PSMD7, BCL6, UBE2G2, EPM2A, IRF2BPL, USP27X, MPDZ, DCAF12, RNF146, USP21, UBASH3B, RNF168, ASPSCR1, ZFAND5, FBXO31, G2E3, RLIM, DCAF6, EGR2, UFD1, KCNC2, UBR2, ZBTB32, CYLD, PCLO, TRIM21, CRBN, USP18, RAF1, HERC2, KLHL7, TRIM34, TRIM51, MIB2, OR2G2, FRK, ANAPC11, ZBTB39, RNF4, RFPL4A, KEAP1, ZBTB7B, UBE2F, KCTD15, KCNA7, PRKN, USP33, NUP188, ANAPC4, GNB2, CBLC, FEM1B, LRRC14, UBE2M, RNF216, TULP4, KCTD19, MAGEH1, SOCS2, RAD18, STAMBPL1, DDB2, KLHL17, MYSM1, RNF214, ANAPC7, AAAS, UBD, UCHL3, DCAF4, KLHL25, MARCHF8, USPL1, UBA6, BIRC3, TRPC4AP, GABARAPL1, PCGF3, ATG7, USP2, PELI2, RNF170, FAM110A, VPS8, HMG20B, MINDY1, IBTK, UBE2C, RNF20, CDK2, PSMB7, TRIM42, ZBTB7A, USP6NL, MYLIP, KLHL20, TRIM47, IRF9, COPS6, EGR1, MAGEA6, RNF31, UBE2B, HK2, MALT1, FBXO10, USP17L7, RING1, UBE2J1, FYCO1, WIPI2, USP13, UBE3B, RNF187, PSMC4, MRPL49, PJA2, PSMD6, ATG13, KLHL36, RNF7, RNF5, SIAH2, WDR26, USP29, ANAPC10, PELI3, OBI1, FBXL4, WDTC1, TRIP12, TRIM38, UBALD1, FBXL18, ZBTB26, FBXO40, TOPORS, USP26, FBXO27, RNF166, UIMC1, TRIM63, KLHL32, RNF19B, FBXO46, UBE2Z, CALR, FBXO34, HACE1, MKRN2, MID1, MTMR3, DTX2, COPS7B, ZFAND6, BRAP, OTULIN, MAGEF1, ASB18, FBXO6, KCNA10, FBXO41, PSMC2, ZBTB16, HIC1, FBXL13, RAB40AL, RNF225, RC3H2, FBXO47, USP17L17, UBAC2, UBE2A, USP17L13, RNF207, STAMBP, SH3RF2, MARCHF3, RNF111, UBTD1, TRIM46, RNF169, ZSWIM5, EPN1, ATG101, SUMO3, PSMB10, OR2B2, ZBTB45, SNURF, FGD5, RAB40A, PDZRN4, PSMB1, KCNV2, USP3, SAG, ZNF598, SAE1, FGD2, NBR1, CLTC, ECT2L, KLHL14, HERC6, RNF175, BRCC3, NUP93, UBASH3A, TRIM10, TRIM25, ZBTB22, PAK6, USP12, TRIM26, UBL5, CDC26, DCUN1D3, PSD, CHMP3, KLHL5, RNF43, TRIM32, KCNS3, MAPK15, HERC1, TSG101, CUEDC2, KLHL11, USP37, FBXO17, USP39, ATG2A, UBE2QL1, RNF17, UBR1, ZBTB3, OR2B6, SYTL3, TNFAIP1, POMP, SKP2, PSMB3, FBXO11, BRCA1, RNF122, PSMA8, KCTD3, BAZ1B, KLHL34, EDEM1, TBL1XR1, PLEKHF1, DPF1, KLHL8, RMND5B, FBXL12, KLHL31, MINDY2, RNF32, MAGEB1, HECTD1, TRIM60, CUL3, FBXL2, WDFY3, UBE2U, WIPI1, PLK4, ZBTB7C, UBAP1, RNF215, KCNA1, BTBD19, HUWE1, COPS2, TPR, MAGEA2B, PCGF1, MAGEA8, GMCL1, LMO7, USP53, FBH1, NUP35, UBB, ZNRF4, TRIM3, HLTF, MAGEE1, WWP2, RNF41, FBXO21, RNF25, PSMA6, SCAF11, TRIM6-TRIM34, IFIH1, WWP1, RAD23B, NSD2, KCTD20, KCND1, PDZRN3, PCGF2, ASB7, RNF227, DCUN1D1, TRIM52, EED, UBA7, CACUL1, RNF151, ATG5, COPS9, CDC23, CHD6, CHFR, AREL1, AMFR, NAE1, ZSWIM6, BTBD16, DTX4, KBTBD12, ZBTB11, TNFAIP3, KCNV1, TRIM62, TRIM54, NEURL3, MID2, SEH1L, ASB5, ZBTB24, NSD3, IKBKG, CCL28, ATE1, USP36, UNK, JOSD2, UBL3, PHIP, RSPRY1, TRIM2, BCL6B, ATG4D, ZBTB42, YOD1, UBE2L6, UBXN1, SKIC8, ATG2B, FBXL17, PSMB9, PSMA2, APPBP2, WDR5B, NEURL1, USP44, NFX1, ZBTB17, ASB10, FBXO33, NUP43, STX1A, LONRF3, GABARAP, KCNG2, TAX1BP1, ZFYVE19, FBXO44, RHOBTB2, ATG16L2, TRIM27, ATXN3, UBE2V1, ZNF451, RNF141, TRIM77, UBE3C, MTMR4, DCAF8L1, TBL1X, ITCH, PLK2, CUL9, UBFD1, ZYG11A, KBTBD8, KLHL4, TRIM55, USP1, TRIM65, EPN2, TBC1D5, USP42, KCNC1, NUP155, SENP1, RAB40C, COPS5, MAP3K1, PRAME, KCMF1, BARD1, KCNC3, KCTD14, TRIM15, UBE2S, RNF150, OR2AJ1, ZBTB10, ZNRF1, E4F1, UBXN8, TNIP2, NUP133, KCNG4, TRIM6, FUNDC1, PLK5, PSMF1, BTBD3, PSMA1, USP17L1, RNF167, UBE2NL, SHH, UBXN6, MAGEA3, TLE2, NUP62, RFWD3, FADS1, PELI1, UBE2D4, USP9X, RNF113A, ZBTB5, OR2F1, ISG15, KCNA2, TRIM48, UBE2L5, KLHL27, NOSIP, UBR5, COPS7A, DPF2, TRIM59, FBXO32, ATG12, SPSB4, KCTD7, UBE4B, ZNF230, MARCHF2, UHRF1, PHRF1, VPS11, RNF26, LTN1, ZBTB38, WDR59, UBAP2, RASD2, RNF11, UEVLD, ATG16L1, USP4, PSMG1, ZBTB18, CAND2, PSME1, USP34, RNF222, COPS8, WDFY1, RNF220, BACH1, CDC34, SPSB2, UBE4A, UBE2J2, TPT1, POM121C, FBXW9, PSMA7, RFPL1, CISH, ATG9A, NSMCE2, NUP58, FBXW10B, MKRN1, TOLLIP, MYNN, UFM1, HECW1, WDR53, OSTM1, DET1, USP31, FGD1, OR2AP1, SKP1, MARCHF11, BIRC2, RNF212, KCTD11, SPSB3, SHKBP1, MYRIP, RABGEF1, MLPH, MEX3B, DCST1, USP50, KCND2, KLHL21, USP17L4, KBTBD13, USP5, ASB13, OR2C1, KLHL33, MINDY4, RICTOR, ABTB2, DDA1, FBXL14, KCNA3, DTX3, RNFT2, NUP54, UBALD2, SYVN1, TRIM36, USP7, CDCA3, OR2C3, USP9Y, KBTBD2, KLHL28, PSMA3, TRAF3, UFSP2, UBE2E1, UCHL1, PSME3IP1, PSMC3IP, KCNB1, PEX10, PSMG4, RNF135, RPL11, DCAF12L2, PCGF5, PSMD8, PSMA5, FBXO48, RNF6, PSMC1, PSMB5, FBXL8, ZBTB8B, NUP42, MEX3C, TRIM13, SMU1, OR2H2, UBE2W, SOCS6, CCNB1IP1, NUP205, PSMD5, FBXL19, NUP214, DCAF4L1, SYTL1, BSN, TBC1D1, ZBTB35, UFC1, ZNRF3, CAPN3, KCNC4, HERC3, KCNG1, KLHL26, PEX12, USP28, ABTB1, DEF8, HDAC4, ZBTB43, RNF217, FBXL5, KCTD17, KLHDC2, FBXO28, RNF148, MUL1, RB1CC1, DCAF4L2, RIT1, FBXW8, PSMD12, MNAT1, TRIM49B, SOCS7, FBXO9, PSMD13, ASB15, TRIM64, RNF13, TP53INP1, WDR76, TRIM67, BAZ1A, RUFY2, FBXL16, TRIM37, MAGEB3, ARIH1, ZBTB21, SF3B3, TRIM64B, RMND5A, SEM1, ATG4B, UBA5, MINDY3, TRIML1, SHARPIN, MGRN1, ASB2, RNF149, CPSF1, SPIRE1, NEURL1B, SOCS4, CDC16, PSMD9, TRIM35, KCTD12, PSMA4, PSMB11, PCGF6, ZFPL1, PSMD14, VPS18, RNF139, NUP160, USP17L5, POC1B, KLHL2, PARP11, DCUN1D2, SYTL5, UBE3A, SPSB1, N4BP1, HIPK2, UBA3, CDC20, TRIM58, MTAP, ZBTB2, GNL3, PPIL2, GCLC, KCNA4, KLHL12, ANAPC13, WDFY2, BRWD1, RNF144B, WDR12, GTF2H2, KCTD13, KCTD6, RACK1, UBAP1L, SOCS3, KLHDC3, NACC2, MIB1, RNF130, FBXW10, RCBTB2, RPL5, LRRC41, ZYG11B, USP45, CUL7, ASB14, CACYBP, MEX3A, FBXO7, UBL4B, USP30, FBXL22, USP17L2, GAN, USP38, NDC1, AKTIP, ELOC, MAGEA1, UBOX5, LONRF2, RNF133, FGD6, ATG14, BIRC7, SH3RF3, PIAS4, RAG1, OR2AT4, RNF123, USP49, PSMD1, RNFT1, TRIM11, NUP153, RNF2, RFFL, RNF40, FUS, USP35, OTUB2, OTUD7A, ATG10, GPS1, MAGED2, MPND, RNF213, ARIH2, ASB1, RNF44, RNF103, OTUD4, FBXO15, PSMB4, ENC1, ARK2C, LRR1, FEM1A, KBTBD7, DCAF10, KATNB1, CBLL2, KLHL29, SPIRE2, ZBTB12, SH3RF1, CCNF, CBX8, OTUD6B, RNF144A, ULK1, UBE2N, USP46, SENP6, RNF14, ARID1A, RNF145, FAU, FBXW7, USP22, COPS4, TRIM43B, ZSWIM2, OTUD1, KCTD1, NUP210, CBLL1, ASB9, XIAP, RHOBTB1, MPI, RNF125, MED8, SUMO4, PLEKHF2, PAM, NEDD4, PWP1, KLHL40, HIC2, COPS3, TRIM49, ASB16, PSMD2, TLE1, PLK3, EYA1, MARCHF4, UBE2R2, USP14, OR2G6, FBXO24, OTULINL, SOCS5, CUL4B, TRIM68, TRIM49C, USP32, ARMC5, SENP8, OTUD7B, SENP7, PEDS1, WSB2, BTBD1, FBXO16, BACH2, UBIAD1, FBXL7, BTBD10, SUMO1, RELA, PIAS1, KBTBD6, ATRX, ADRM1, RNF34, ELOA, UBTD2, ZBTB37, FGD4, NUP37, PAN2, GRWD1, USP54, TRPM4, FBXW11, PAF1, TRIM5, RBBP5, DNAJB2, ZBTB14, RNF212B, UBE2E2, USP17L15, KCNG3, RAPSN, MYCBP2, ZBTB20, UBR3, RNF39, SUMO2, WDR5, USP20, RC3H1, UBA1, KLHL35, PSMB8, ASB8, PSMC3, BTBD18, MKRN3, NACC1, MARCHF9, EIF3H, MAP1LC3A, ZBTB41, KLHL10, ZMIZ1, RCHY1, ZMYND11, TRIM43, PEX2, RIOK3, OR2G3, KCNA5, HECTD2, WDSUB1, KLHL18, ABTB3, KBTBD3, BIRC6, DCAF8, RNF121, SPOPL, ZBTB40, DCAF16, LRRC58, TRAF6, KLHL22, UAP1, HECTD3, UBAC1, USP43, MAGEA10, OR2B11, USP11, GSK3B, KIAA1586, UBE2D3, ZBTB46, CDC27, OTUD5, TRIM24, MTBP, DCUN1D5, KLHL1, KLHL30, DDB1, FBXO3, ZBTB9, RFPL2, GNL3L, RFPL4B, SEL1L, UBL7, UBE2Q2, OR2B3, PATZ1, TRIM28, RNF114, IQUB, UBE2H, DCAF12L1, UBE2E3, NSMCE1, FEM1C, RBX1, SPOP, FSCB, TRAF4, VCPIP1, SIAH1, UBR7, ZUP1, NFXL1, PSME4, TRIM74, DZIP3, AUP1, FBXO8, USP51, TRIM40, ZFTRAF1, RNF181, RNF157, DCAF13, TRIM45, CBL, RAD54L, MAN1B1, TRAF5, OTUB1, RNF185, KCTD9, PSME3, ASB4, RHOBTB3, TRIM72, FBXO4, USP17L3, NPLOC4, CAND1, RNF223, AMBRA1, RNF38, KCTD5, FBXO5, ZBTB33, WSB1, VPS41, KCTD18, FBXL3, FBXO30, FBXW5, USP6, SYTL2, KCTD10, HMG20A, BNIP3L, NUP50, KCNA6, CUL2, ZBTB44, ASB17, RNF186, USP17L21, MARCHF10, NEDD4L, UBL4A, TRIM41, UBE2V2
